Paper: PMC8186478
Source: Rummagene, which extracts columns of genes from supplementary tables. Genes are given as human symbols even where the study used another organism, and not in the table's order.

Column: MSB-17-e9522-s011.xlsx-Custom_U5-Dataset_EV7_CRISPR-Cas9_Screens_to_Identify_and_Validate_Neural_G0_Genes_in_hNSCs
Caption: two different human NSC isolates, CB660 and U5 (Appendix Figs S11 and S12; Dataset **EV7**)  Dataset EV7  Click here for additional data file
Genes (34): H2AX KDM3B METTL14 KCTD5 SCAP EFR3A EGFR WTAP METTL3 WEE1 SREBF2 TFAP2C LMO2 PTPN14 TAOK1 NF2 MCM2 CAB39 YME1L1 CREBBP PGP PKMYT1 TP53 KDM1A RIC1 EP300 GEN1 RAB6A YTHDF2 GATA1 USP14 MELK MAT2A NHLRC2

Column: MSB-17-e9522-s011.xlsx-Tiling_U5-Dataset_EV7_CRISPR-Cas9_Screens_to_Identify_and_Validate_Neural_G0_Genes_in_hNSCs
Caption: two different human NSC isolates, CB660 and U5 (Appendix Figs S11 and S12; Dataset **EV7**)  Dataset EV7  Click here for additional data file
Genes (6): TAOK1 PTPN14 NF2 MCM2 CREBBP TP53

Column: MSB-17-e9522-s001.xlsx-combined_Neural_G0_newBhaduri-Dataset_EV5_Identifying_GBM_specific_Neural_G0_marker_genes
Caption: G0 marker genes in common across all four studies (Fig 5A and B; Dataset **EV5**)  Dataset EV5  Click here for additional data file
Genes (568): TSFM BCHE SLC44A1 MAP4 ISG15 DPP6 SORT1 POLR2F DNAJB6 SERPINE2 PSAP ALCAM EEF1A1 BCAN PON2 PLAT APBA2 IFITM10 REX1BD NCAN MARCKS MOXD1 PDE4B AHCYL1 RAB33A SELENOP EDNRB EGR1 TUFM PMP22 BEX4 ADGRG1 SLC35E3 FABP5 TSPAN13 ERBB3 BASP1 TCEAL2 TCEA2 DCN BBS2 OMG ATP23 BAMBI C1orf122 SIRT2 TSC22D1 VCAN EVI2A CYP27B1 CADM4 SHD LYPD1 C14orf132 KLRC2 DPYSL3 TCEAL9 SPNS1 DYRK2 SLC6A11 BEX2 SOX8 PMP2 RBFA SRI APMAP FAM110B PTN SYT17 ATP6V0E2 S100B CCDC28B DSEL RIPPLY1 HOPX CELF2 CAMK2G ALDH6A1 NUP107 NFIB NDFIP1 UBB NDUFAB1 NDRG4 ATP6V1G1 TSPAN3 DDR1 NRXN1 SLC25A4 ITM2A PLOD2 APLP1 MPST HSPA1B NPY SHISA4 SOX6 DBN1 LIFR C1orf21 CELF4 CHD7 SCRG1 MMP16 DLX5 ATP1B2 PPDPF NDST1 RCN2 CCT2 PTPRN2 RAB5C BAALC NTM ANTKMT GFAP GADD45G TCF4 PCDH17 PCDH9 ITM2B STUB1 NXPH1 GABARAPL2 RFTN2 BEX1 RTN1 CRIPT SULF2 TIMP4 TBK1 MPG NTRK2 IGF2 CSPG5 COL20A1 AGT ITM2C HEPN1 RNF13 GPRC5B ITGB8 TMEFF2 ASCL1 NPPA PTGDS RAB2A COL9A2 TMEM100 CNN3 CLTB PCDHGC3 GSTA4 BCAS1 MBP C1QL1 NCAM1 SCARA3 TMEM165 SEMA5A PCMTD2 TAGLN3 TMOD2 MAGED2 SOX4 ARC RGMA NOP53 TNR SNX3 CD81 PAPSS1 AQP1 THY1 GJA1 HLA-DRA THRA FGF12 FYN RAB5IF SARAF DBI PHYHIPL CRYAB COX6C PPP2R2B PGRMC1 RAB13 MAPT SLC1A3 TUBB2B ALDOC FGFBP3 DNAJC1 BAG1 MAGEF1 DCTN2 APIP MLLT11 STMN1 CNTN1 NLGN3 GRIA3 NLRP1 LBH MLF2 SPRY1 EIF1AY IER2 CDO1 FIBIN ID1 MBD6 RASL11B ETFRF1 APOE TNIK LMF1 TNFRSF21 NNAT GOLM1 MMP2 SLC1A2 PODXL2 NAV1 TTC9B KCND2 DNM3 TIMP3 KHDRBS3 GPC2 SDC3 TERF2IP PRCP MAP1LC3A VGLL4 THSD7A CDK2AP1 BBOX1 ZBTB20 MAGEH1 TMEM59 JUNB SCG3 TM4SF1 HES6 TSPAN6 NMB NICOL1 LRIG1 SCAND1 LRRN3 SDF2L1 MASP1 RAMP1 MAP2 CST3 EZR NUDT4 UROS TMEM59L ID2 BTG1 B2M MDM2 DYNC1I1 SQLE SH3BGRL SAT1 MLC1 COX5A MAOB TCEAL4 SOX2 PLEKHB1 CLU RAB4A ATP1A2 MAGED1 LAPTM4B SNX22 MT3 OS9 CRMP1 CELSR2 COMMD7 EGFR PYURF QDPR VAMP2 IGFBP7 AVIL TCF12 PTP4A3 AIF1L IFIT2 CLK1 SPTBN1 ELAVL4 NDRG2 TRAF4 IFI6 MFGE8 RAB31 IDH2 DDIT3 SLAIN1 CNPY2 LPL MEIS2 CSRP1 FABP7 NOVA1 H2AC6 GLCCI1 LANCL2 LAMA4 NSG1 FBXO7 STMN2 MAP1LC3B SPARCL1 EPN2 ATAT1 C1QTNF4 ARL2BP PTTG1IP AQP4 FHL1 DNER CD24 PFN2 ENHO SLC22A17 STAT1 CDKN2A KANK1 CTNND2 CNP TUBA1A IFI27L2 SNTG1 UCHL1 GSTM3 CA10 ASIC4 VXN PRELID1 LRRC4C NDUFA5 GTF2I CKB TTYH1 GRIA2 GCSH CRISPLD1 CITED1 LSAMP ADCYAP1R1 ID3 PSD2 OLIG1 NME1 GSTM1 SKAP2 CTTNBP2 BTG2 ARPP21 SCG5 TRIR RTKN COL9A3 ARL6IP5 RBP1 NPDC1 PSRC1 PLPPR1 SGK1 LRPAP1 RAB9A ST13 SOX10 FTH1 TMBIM4 RTN3 GPR37L1 AP1S2 RAB3IP SNF8 RGMB H3-3A NKAIN4 SYT11 SELENOW GRB14 CTSV METRN LRRN1 TSPAN31 MAP1B RHOB NOTCH1 HEPACAM MORC4 LHFPL3 DLX2 HINT2 TMEM176B RGCC RND2 MRPL12 SERPINF1 PDCD6 CPE TNS3 HLA-E MTSS1 ATP6V0B TRIM9 GPM6B BEX3 ALDH7A1 PDHX LDHB OLFM2 SLC25A3 VGF H2AC25 ATP1B1 PHLDA1 DCX SCD5 SOX11 PLD3 APOD MRPL41 ZFAND6 TPST1 DLL3 MEST NFIA TUBB4A KRT10 ATCAY DKK3 TSC22D4 DTX3 SLC18B1 FOS EMC10 DTNA F3 OLIG2 METTL1 GRAMD2B ARL5A NDUFAF8 LRRTM2 MDFI SUB1 CLTA FXYD7 LAMP2 PRDX1 SPATA6 PDGFRA ZNF428 LGALS3BP C1QBP TMEM160 NME3 SPAG9 FAM181B FAM107A ETV1 RTL8C KCNJ10 MARCKSL1 SYT1 CADM2 SOX9 CCDC85B RIC3 SEZ6L WSCD1 PKIB PIK3R1 GNS JTB METTL9 CTDSP2 ASAH1 PSAT1 MYO10 FTL SPARC CCND2 RPL13 HEY1 CCND1 TBCB KLHL35 BBLN KLHDC8A SCARB2 COL11A1 C3orf70 FXYD6 TM7SF2 FIS1 TMEM9B STMN4 KIF5A CA2 SPOCK1 LUZP2 ZNF462 DUSP26 PRNP NEU4 GUK1 GPM6A MGLL PTPRZ1 FERMT1 SERINC5 UGT8 LIMA1 TSPAN7 PLLP CBR1 ATP5F1D ATP5MC1 FADS2 FEZ1 TXNIP ARHGEF6 HSPA1A CLEC11A AKAP9 CMTM5 MRPS26 LHFPL6 EIF1B GATM TRIM47 MZT2B FAM89A CDK4 HIPK2 GPR137B CDH2 LIX1 QKI PPP4C ARLN PLP1 NIPSNAP2 SMOC1 PCSK1N SEMA6A LRRTM3 CPM GRHPR SRGAP1 ZEB2 TPPP3 GOLM2

Column: MSB-17-e9522-s010.xlsx-Sheet1-Dataset_EV1_Enriched_and_Depleted_Genes_in_Cell_Cycle_Clusters_Identified_by_Single-cell_RNA-seq_in_U5-hNPCs
Caption: over‐expressed within each cluster (avg log fold‐change ≥ 0.3; adjusted P‐value ≤ 0.05; Dataset **EV1**)  Dataset EV1  Click here for additional data file
Genes (1894): DUSP11 RPS11 LUZP1 IGFBP7 ASH1L SPIN1 PRR7 CKLF BNIP2 PIGF ANXA3 CCT6A SACK1D SRSF7 HINT2 IGFBP3 FRMD4A RALBP1 LRRC4C MRPS23 TOMM7 RRM2 KNOP1 DNMT1 IRX3 RRP7A ENO1 NRBF2 LSM5 PAPOLA RPS3A RPAIN TFDP1 CD81 METTL5 RFC4 HMMR RBBP7 ORAI2 MRPL39 EMC4 TXNDC9 LRRFIP2 SNW1 NOP58 RAB8B HOXB8 SMC1A TM2D3 MTDH RAE1 ZNF706 TOMM20 RBM27 SKA3 CDKN2D SMCHD1 PBRM1 POC1A EXOSC3 ABT1 DSN1 RPL14 FDFT1 CDC27 TMEM203 RHOBTB3 NIN RPL10 ARID4B VCL KIF4A SRA1 NAA38 FYTTD1 CELF2 VOPP1 SAT2 COX7A2 TIPRL UTP11 ARL5A TINF2 RBM8A HCCS TNRC6A SNRPD1 CMC2 MLEC SEC22C HNRNPF PDS5B CHD4 EIF1AX HLA-DRA UPF3B PRCP CENPN BCHE GTSE1 JMJD1C NUSAP1 IRS2 CEP57 ITM2B RUFY3 CFAP97 MRPS25 FANCF PPHLN1 SCRG1 CDC42EP3 RRAS MIS18A RPS29 GULP1 YWHAH PXMP2 ASNSD1 ASCC3 MLF2 JAGN1 GOT1 IL32 HSPA5 MOB1A YIPF4 RNF26 ADPRS FADS1 PFDN2 MRPS18A PRMT2 KIF2C PRR11 KRT18 DYNLL1 MEGF10 RRBP1 WEE1 SPTBN1 CCDC85B UBE2C KMT5A LIMCH1 RBM4B RARS1 HJURP HACD1 EIF1B ETFB CRLS1 RPA3 PPP1R10 FDPS MICOS10 SHCBP1 KIF5B MIS18BP1 G3BP2 SOCS6 UQCC4 TAF12 CEP350 RBMX NFIB SYT1 DENND2B UQCRFS1 ORMDL1 CSTF3 WTAP SPRED1 CENPE PAWR DRAP1 SNRNP40 HDAC2 CCDC12 POLR3H FEZ1 SERPINE2 TIMM22 PAK2 ACBD6 S100A10 STMP1 TUBB2A TMEM237 DERL1 CFAP20 ZFP36L1 KIF1B GMPS ATL1 DCTPP1 JPT1 SLC2A1 PNN ASAH1 PARP2 STX5 GPSM2 CLSPN ARF6 MND1 WBP4 CALM1 RNASEH2A TUBB2B NCOR1 FAM204A RPS12 FAU PRCC DYNC1H1 DRG1 UBXN2A UQCC3 HAUS6 ACTB ZNF292 SMIM26 SH3BGRL3 CENPA DUT SFPQ CCNG1 SVIL NCAPG TFDP2 H2AC6 PTPRG MRPS11 SNRPB2 COMMD2 TACC2 DNAJA1 BLOC1S4 MOB4 RAB34 DCXR MAP2 MKKS LBR SREK1IP1 ADA ACAT2 SMOX NTAN1 UNG OTUB1 RNF145 CNOT4 RND2 MTRES1 CCDC18 CYTH2 HES4 SACS BPTF WWC2 UBE2R2 DEPDC1B COMMD5 ZFAND5 MRPL18 EEF1A1 DR1 RAB11A SDHAF2 NLRP1 RNF180 PARPBP ZC3H15 RPL8 SOX9 SMAP1 ZMYM4 MCM10 RPL22L1 MFGE8 TRIP13 PTPRZ1 CNP CAMK2D IQGAP1 KIF2A NUF2 KMT2A MYO1B DNAJC2 IGFBP5 BMP2 SSU72 LUC7L EBP METRN RPS15 VPS29 TRIR OIP5 NES SPARC GMNN PFDN5 EDN1 MKRN1 ESCO2 AP5M1 LAPTM4A MLLT3 ATP1B3 NPEPPS MRPL32 PPP2CA RNMT DDAH1 HOXB3 SPECC1 SRSF5 PPP1R2 DYNC2I2 RIPPLY1 SYNCRIP NMI PCMT1 TFG PFKP TRIM44 PNISR NF1 MARK3 RSU1 RPL35A ST13 CHD9 CNIH3 PSAP FLNA CNN3 TP53I13 TAF10 ARMC10 NINJ1 RPA2 MRPL55 SALL1 TIMM10 RNF13 GGH TYMS POPDC3 CMPK1 SYNE2 BTG2 ECT2 ADSS2 CADM1 PRDX1 PHIP TRIP11 ELOVL1 PDP1 EEF1D GOLGA4 HNRNPAB LRRC42 NEMF KPNA2 TBCC RPS27L AKAP9 PIF1 ARLN SAE1 NPTX2 RAN SMARCB1 PSME3IP1 NHERF2 SRRM2 TRIB2 HOXB2 TUBA1B MAP4K4 BNIP3 H4C3 KRAS GOPC CTDNEP1 SH3BP5 SF3B4 FKBP2 ZFAND6 SMIM29 DTYMK LSM6 MINDY2 VPS4B CHMP1B NUDT4 JUN CAPNS1 MRPL27 ECE1 FCGRT MARCKSL1 NCAPD2 ZNF655 HNRNPM COL11A1 ARGLU1 DEK KHDRBS3 RTF1 DERA UBQLN2 MT2A LYPD1 CLTC RBP1 SNAPIN OXLD1 CKAP2L NTMT1 ZDHHC16 COX8A UBE2B HDIP1 RPL7A SLF1 RSRP1 RBM39 PJA2 OLIG2 LLPH ATG3 TAGLN DEGS1 POMP RPL39L GGNBP2 SRP9 CDKN2C LIMS1 CDC6 CHTOP INPP5F RBBP6 ENY2 FHL2 NXT1 EIF4EBP1 EIF2S1 SERP1 MPLKIP UBE2D2 GTF3A PLAT C12orf75 PGK1 LRR1 HAT1 DDIT4 MCL1 FNBP1L PPP2R1A AURKAIP1 ZNF644 UBE2G1 LAMP2 FRG1 RPS23 EFHC1 TGIF1 RTKN2 RBM7 C1D KIF20B KRCC1 C1orf21 UBE2E3 UQCRH NOP16 KIF23 SOX4 APIP PON2 APOBEC3B MRPL15 ATP5MG PHLDA3 UQCRQ TSPAN9 RPL7 SLTM RAD51 MED8 TMBIM6 EIF3E ARPC5L SRSF3 COX7C EPS8L1 MPHOSPH9 RSRC2 FAM133B GSTO1 SPP1 TNFRSF12A USP47 RAD21 RTCB ANKRD11 DLG1 QKI PSMG4 RSF1 LHFPL6 FAM20C GPM6A PTPRA ASPM PDHB NUCLEOLIN ELOC ID2 HOXB4 CHAF1A RPL28 NUDCD2 DNAJB1 PPP4C DNAJC9 SARAF ANXA2 RPS13 ZNF106 NAA50 BET1 ALG5 H2AZ2 AHNAK DNTTIP2 TMEM97 CMAS CA2 CADM4 TAF7 FAM120AOS WASF2 SGCB PSMC3IP CWC15 RPLP0 MT-ND6 HINT1 IGBP1 CKAP5 NDUFS2 MESD CNIH4 SMS FKBP1A ETFRF1 SRP14 POU3F2 SAT1 TES ANAPC10 PPP4R2 PBK PSMG1 DLGAP5 MAGED2 IMP3 SAC3D1 PDCD6 BAZ1B BASP1 NKAP SCP2 SECISBP2 RDH14 UBE2L3 MRPL58 S100A16 IFT25 PSRC1 GPX1 CNOT7 MEAF6 MMADHC HERPUD1 PCNP PHF6 RPL41 SWI5 TMEM18 MRPL36 OSBPL8 MRPL20 PPP2R2A ASF1B SETD5 POLR2J3 RPL3 OSER1 SPC25 MAX ASF1A FTH1 IFI6 UBE2I CUTC PTMA RPS15A ISCA2 CCDC59 RUNX1 NSD1 HELLS HSBP1 LDHA CRIPT DDX17 CCM2 HMGN2 HMOX2 PPFIBP1 NDUFB2 RPS6 DECR1 RPP25L WDR33 FBXO32 ZNF511 RNF149 A1BG RTL8A PSMA5 ASAP1 TEX30 ZRANB2 SETD2 TTYH1 FIP1L1 ERBIN SNX4 RPS2 RPL38 VAMP2 ANP32B KIF18A ATOX1 SMC6 TP53RK KRT10 SYPL1 DUSP4 RFC5 CACYBP TOMM40 RB1CC1 RPL29 TMEM158 RPLP2 PSMD14 MARCKS KCNN4 WDR1 HPCAL1 ZNF24 H1-2 BSG PDLIM7 KNL1 MCUB PMEPA1 IBTK MAPK1IP1L RPL37 CCDC34 COA1 PCNA TSG101 PAK1IP1 ARMCX3 SH3BGRL RFC3 SRI ARL6IP5 BTG3 THAP1 MCM6 CDCA4 BCAR3 RPUSD3 PPA1 PDCD5 NMB USP14 SSBP2 TMPO ITGB8 SNRPD2 SRPX MCM5 H1-4 RAB11FIP1 POLR2L PRPF38B NME1 CCL2 UBL3 TRA2B SLC35B2 FAM111B SYT11 PPIA BMERB1 TP53I3 NIPA2 WDR83OS GPX8 TIAL1 USP34 WSB1 HNRNPA0 TPM4 ACTN1 MDM2 ATF6 SNRPA1 BEX4 ARL6IP6 RPL36A MORC4 C6orf15 PPIL4 CCDC88A TSSC4 MCAM SGO2 ST3GAL5 HOXB5 PLP1 RNF146 SH3BP4 BANF1 PIK3R3 HEY1 CRYZL1 LMNA RAB14 ILF2 SPAG7 TAF11 DDX24 TTK GPM6B NICOL1 SLC20A1 RPL34 TIMP3 SNRPB RPL22 DCAF13 SCNM1 BEX1 SHISA4 RPS5 LYPLA1 PIN4 STIP1 SELENOS RGS3 YIPF6 UBE2D1 YPEL5 SMIM14 ANXA5 FLYWCH2 LMNB1 SYNRG PKN2 FLG EEF2 GAR1 RALA ADRM1 TTC3 PRDX6 DERL2 TAGLN2 ARMC1 UBA52 PHPT1 YAF2 TANK LYSET TMEM59 CDC20 HNRNPDL RGS17 TCEAL8 ECH1 SCO2 SPDL1 ITPRID2 CXADR CCDC167 CCT5 SBNO1 GLRX5 CCN2 ATP6V0E1 TUBA1A UBE2S BTG1 ANP32E DLGAP4 VCF1 PLK1 ATAD5 ACTR3 KNSTRN PA2G4 DCBLD2 NR1H2 RFK C14orf119 RPL18 NARF CENPV REV3L HSP90AA1 EXOSC4 NOL7 MOXD1 SNRNP25 KLHDC3 RPL26 YES1 NREP KIFC1 TNFRSF1A POLR3K TUBB6 HAUS8 S100A11 BIRC5 CLIC1 BTF3L4 BBX COXFA4 NOG SRSF9 YY1 KEAP1 RBM18 ENSA TRAPPC3 CMSS1 RGS16 RABIF RPL35 SPART AURKA RBM17 DPH5 AKR1A1 ZFYVE21 EXOC5 CYB5B TRAPPC4 CTBP2 SGO1 CGRRF1 SIVA1 LOXL1 RPL7L1 RPL37A EIF5 CCNDBP1 ROCK1 SRRM1 H3-3A ACOT7 PTTG1 C12orf57 HOPX CDH2 BEX3 CCDC90B USP9X SF3B1 NOSIP PCBP1 PSMC6 CDCA3 NDUFV2 ELOVL6 LGALS3 USP22 RNF7 PLOD2 VRK1 AUP1 MRPL51 MTF2 GCLM HNRNPR LAMTOR5 DYNC1LI1 NDUFB4 MGAT2 EMC9 SMC3 LAYN CITED1 SUGT1 LAMTOR3 VPS25 SLC4A7 HSPE1 SLBP MAGOH XRN2 PIP4P2 PSENEN SORBS2 SEPHS2 SPAG9 CEMIP2 BRIX1 FAM162A ATP5MC3 PDLIM4 POP7 TPM3 PCLAF TXNIP JAK1 ARID5B MAGEF1 PPP1CC MBIP SMIM15 YEATS4 TRIM24 CKAP2 DUSP6 THRAP3 MAP4K5 EGF ZNF638 CITED2 DHFR DNAAF2 LUC7L3 CCDC14 RNF34 EXOSC8 RPS19 CDK6 LSM4 PLCH1 DDIT3 RPL11 SERPINE1 SOX2 SMIM12 HIKESHI ZNF302 PEBP1 LAMA4 REEP4 KPNB1 PRC1 BRCA2 MCM4 C11orf58 ZCCHC10 GJB2 CDCA7L EXOSC9 NSMCE3 CDC123 MGLL PRPF40A BLOC1S6 ZNF146 PHF14 PUF60 SQLE ACTG1 NUP35 EVI5 G2E3 XPO1 CALD1 MYO10 PLEKHA3 PHF3 CMTM7 WBP11 PRP4K AKAP13 NELFE SEC63 ADGRL3 SOCS2 SMC4 CD9 PPP1R14B MPZL1 MRPL13 RHNO1 HOXB7 CCAR1 VGLL4 DKK1 SDCBP SOX6 THOC6 MRPS35 CDKN3 CDCA8 PLA2G12A RSPRY1 ZBTB20 RPS7 MUS81 EPHX4 CAMLG TLK1 BUB1B LYPLA2 GATA3 GALNT7 TNIK MRPL57 TMEM50B ATP6V1B2 RPS27 PGP MAP7D1 HNRNPA2B1 RMI2 SPG21 SSR3 TCF4 VDAC3 MSH2 UPP1 SPATS2 BLOC1S2 MRPS6 H2AX SUCO BCL2L12 RNPS1 KLHDC2 IFI16 UBE2V2 RPL36 TOR1A TPX2 BAX SESTD1 TXN NKTR TRUB2 ARPC2 IMP4 SF1 CSRP2 ZWILCH KIF14 CHD2 RPL32 ACTA2 PFN2 CCDC28B CARD19 MMAB VASP RPL9 SREK1 ORC6 ZNHIT3 HIF1A PFN1 MRPS18C GCC2 ARL6IP1 SYTL2 HNRNPH2 BAMBI AKIRIN1 RPS20 PLK2 TPM1 RAP1B CYBC1 NASP BRD2 DHCR24 LSM10 UBL5 LEPROTL1 UGCG EPS8 DNAJC19 PNMA1 RHOA LACTB ZNF428 RAB1A ABI1 OSBPL9 ERGIC2 KTN1 DDX5 EGLN2 SYNGR1 SON MZT1 ATG5 CCDC107 EDNRB IDS RPS3 BAZ2B BTBD10 PLP2 ZC3H13 GADD45A MAD2L2 DIMT1 MED10 PTGES3 NOL11 ISOC2 HMGN1 EIF4A3 BRMS1 PRPF38A EIF4A2 DCP2 MAGOHB SVBP FBL SH3RF1 FERMT2 GLS MKI67 PIN1 CKS2 NDUFAF4 TCP1 ANXA1 NEK2 ITSN1 PPIF RCHY1 FBXL5 HSD17B7 STAT3 NDUFA11 TCF19 TMEM106C INSIG1 SRSF11 SPCS2 UNC50 RHEB MZT2B CTNNAL1 PAIP1 CEP170 IP6K2 EZR AHSA1 BUB3 TJP1 CNTN1 SDC2 COX6A1 MPHOSPH6 MYL12B SINHCAF CHORDC1 CCDC50 PIMREG FARSA AMD1 H2AC12 EIF2AK4 ZNF580 SCARB2 RAB5IF CNPY2 RPS16 DESI2 SYF2 UBE2D3 PRSS23 PCSK1N HSD17B11 CREM PHF23 RPL30 AP2M1 TCEAL9 RPL21 LCTL CCN1 YWHAQ HSP90AB1 HSD11B1L H3-3B PLEKHO1 NDUFC1 ALDOA TSPAN6 SNRPG RPS28 NOP56 EMC6 CCNE2 RRS1 MED28 HNRNPUL1 FZD3 CSNK1A1 TAF9 TMEM9 MED21 MRM2 RBM25 POLD4 PPP2CB CISD2 GOLGB1 PSMC3 PPP1R12A CCSER2 GAPDH RNF130 RAB32 UTP18 RPS10 DHX29 U2SURP GLIPR2 C1orf52 RPL6 MYL9 RFXANK ACYP1 PABPN1 EEF1B2 VEZT CDC45 CCNA2 MRPL52 SLC44A1 PSME2 TUBB4B YIPF5 CIP2A HMGA1 VPS72 SUPT16H AHNAK2 MAD2L1 TNRC6B PIP4P1 MAP1A FAIM TBPL1 PAICS RAB13 RPL5 SPAG5 GINS2 HOOK3 GNAI2 ATAD2 TUBG1 ZCCHC17 STK17A RRAGA SUMO2 WWTR1 YIF1A CEP78 TUBB UBXN4 ZNF326 DNTTIP1 HNRNPA1 CCNA1 UBC BRI3 TMSB4X HMGCR CCNB2 CBX3 CCDC82 NAA20 MPHOSPH10 H2AC20 PRKDC MYBL2 HNRNPD NUBP2 BUD31 NFKBIA RPS27A PTN PLD3 BCAS2 MCM7 H1-3 PSIP1 CDC26 KIAA1586 NIT1 RPS25 RPS24 TRAF4 MRPS2 NOVA1 STMN1 FBXO22 FAM181B RPL27 GTF2I RABAC1 FILIP1L HLA-A C1GALT1 PYURF NIPBL ATRX RPS21 HSPD1 ENC1 GOSR1 TRAM2 MRPL14 FGFBP3 TM2D2 ZFR MSH6 TGOLN2 PDIA6 SSB PRELID1 TIMP4 MRPS18B CENPH REST CARHSP1 PNRC1 CFDP1 GCHFR PSMG2 HIPK2 RGCC FBXO5 PTPN12 TAGLN3 ERRFI1 AURKB SNRPE DCUN1D5 ANKRD1 PWP1 PTP4A1 CRBN RPL27A UBTD1 TERF1 TACC3 FNDC3A CEP55 EPC1 CENPF NSFL1C CDK1 DBF4 RPSA TROAP DIAPH3 MYL12A SPRY1 RPS18 APPL1 COX6C MRPL12 NCBP2AS2 RBM42 RPL24 CALM2 CKB PRPSAP2 CAND1 PHLDA1 CYRIB FADD VDAC1 MRPL40 U2AF1 MYH9 SPC24 TIPE1 RAB31 TPR LRRC58 SERPINF1 CENPK UBE2H HMGCS1 DCK SLC25A4 AFF4 RPL13 RPL18A ABCD4 PTPN14 RPS9 CHCHD2 TOP2A MTHFS IKBIP CDC42EP1 DEPDC1 CHIC2 SRSF2 IK INSIG2 CDCA7 ATXN7L3B ACSL3 RRM1 FTL TMEM70 COPRS RNF139 C19orf25 MACF1 ZC3H14 GOSR2 SLC52A2 TXNDC12 SSNA1 MPG RACGAP1 HMGXB4 FRA10AC1 COL9A3 GADD45B ATXN2 NAV1 ATP6V1G1 ITGB1BP1 CENPM MFAP1 TBX1 PPP2R5E USP1 TK1 CHD1 MCM3 SLC25A17 TMX4 GPANK1 MEST UBE2J2 MRPL16 RGS6 MAP3K7CL SAP18 OCIAD1 VAPA MRPL47 SMC2 MEIS2 CSNK2A1 RPL12 ATP5F1E COPS3 HAUS1 GEMIN7 ABL2 TM9SF2 STK38L NFYB EAPP ARHGAP12 RTCA CENPU MYLK C3orf38 RTL10 AKIRIN2 NDUFA12 NIFK SNRNP70 SRP19 PRPSAP1 PEX39 NUTF2 BCLAF1 WAC LSM3 MBNL1 MANF PPIG CAVIN1 CDC73 TCF7L2 TPBG FMC1-LUC7L2 HPF1 IGF2BP3 PMAIP1 EIF4E2 TACC1 ERLEC1 PLEKHJ1 FYN OST4 SS18L2 PLEKHB1 N4BP2L2 NR2F1 UBE3A PHF5A LEPROT LMO4 H1-5 TRMT10C RNF19A IGF2BP2 FOS MAP2K1 GSTT1 MDK NEXN MTCH2 KIF11 RUVBL2 TIMM23 RFC1 MRPL9 MRPL46 TDG FEN1 KIFBP MED4 KLF6 MRPL17 DONSON FABP7 RAD23A AASDHPPT BPGM CCND1 TOP1 RAB5A RPL13A NDUFA8 SUZ12 SLITRK6 CDC42BPA ATP2B1 TUT4 COQ9 PSMC2 PKM HMGB2 PDHX CIRBP RDH11 TIMM17A ZNF22 TCF12 KIF20A ZWINT RAB2A DNAJA2 PTPRE IER2 SESN3 CSNK1D H2AC17 CDKN1A RASSF4 TIMM10B SKIL COQ10B BNIP3L ZNF770 SLC25A5 SNAP29 PGRMC2 MRPS16 BCL2L1 ARL4A TMEM165 DNAJC1 UBE2T GLG1 SRPK2 GOLGA2 DIPK1A PAIP2 PANK2 METTL23 RRAGC HMGB3 SSRP1 PXK PSMB1 MRPL22 CTSV PITPNB EEA1 SET XBP1 GORASP2 MAP3K4 ORMDL2 MYC EIF6 PTPMT1 ARL2BP BAZ1A HES6 UQCC2 MELK CTTNBP2NL SERF2 TSC22D1 EVA1A ZBTB38 RAB10 TMEM178A YBX1 HACD3 MLLT11 DBI ANLN CDC42SE1 UBXN1 RPLP1 TLE1 TRIAP1 DUSP14 HMGB1 MORF4L2 HSPA8 DDX39A SCAF11 SCFD1 DST MRPS5 GLRX TCEAL1 IFITM3 PARP1 COPS9 RASD1 DDX3X JKAMP UBE2J1 CD58 PRKAG2 PSMD11 GPBP1 PHF19 SMARCC1 MVD RPF1 GLOD4 SCD5 ACTR10 MXD3 TXNL1 LYRM2 EIF2AK2 HPRT1 ZFAND2B NDUFB10 NETO2 TMEM14B DHRS7 SMARCD1 BUB1 ZMAT3 PRDX2 ARHGAP29 TMEFF2 PSMD6 ZNF207 TMEM223 HSP90B1 PLEC TRIM2 ATG101 CNOT2 PMP22 RNF115 HIRIP3 HS3ST3A1 AKAP12 CLU EID1 LSM1 COTL1 PAFAH1B2 TM7SF2 ARPC5 ARL4C TMA7 SNX9 MED11 SRSF4 CXXC5 YTHDC1 LRRN3 KIF22 BDP1 PIGC CASP3 LSM14A ROCK2 YTHDF2 POLD3 NUDT15 PAPSS1 SPRY2 ARHGAP11A TEX264 SHOC2 AAMDC TMF1 NMD3 IDI1 SFT2D1 MALSU1 WIPI2 SEC62 PPDPF GLIPR1 POLD2 HNRNPA3 IDH1 MTIF3 RFC2 HOXB6 RPL23A BAG3 CYCS CALM3 UBN1 NFE2L2 CLCN3 CIRSR NDC80 PAFAH1B1 DDX52 IL11 TPST2 CHCHD3 MSMO1 PSMD7 RBBP8 NDFIP1 PLAUR RPL15 FAM32A NUDT16 ANKRD12 RANBP1 MTLN FOSL1 TFAM PLAU KHDRBS1 RTN4 EIF4E S100B ARSJ MRPL34 DPM1 COMMD6 POLR2H RAB9A NR3C1 CHCHD1 RPL36AL DDX50 CENPW CAP1 HMGN3 CIAPIN1 TMEM170A PHAX ARHGAP5 ELP6 LSM2 LIMA1 GAS2L3 ROBO1 NANS PDCD10 MT-ATP6 CDC25B RPS26 PHLDA2 RAMAC SDF2 MED19 TNC CCNB1 KMT2E DHX36 NSD3 TFB1M NT5E BCAR1 H2AZ1 RGS20 MRPS12 NCK1 SMIM30 EMC8 SELENOW HP1BP3 PLIN3 LBH SPTSSA FOXM1 NUDT1 TMSB10 LARP7 COPS5 DAAM1 RAD51AP1 EIF5B RNASEH2B HNRNPH3 FBLIM1 COMMD3 EEF1E1 CDCA2 ZKSCAN1 PABPC1 BTF3 ATP5MF LIMD2 GGCT ID3 TERF2IP SCAND1 PRRC2C DNAJB6 FDX1 CLDND1 NIPSNAP2 CKS1B SDF2L1 FN3KRP RPL31 NUCKS1 KATNBL1 CST3 CBX1 CGGBP1 TMEM60 COMMD8 SCG2 MRPS26 BRCA1 SNRNP35 ADORA1 HIVEP3
